Paper: PMC11909812
Source: Rummagene, which extracts columns of genes from supplementary tables. Genes are given as human symbols even where the study used another organism, and not in the table's order.

Column: 12967_2025_Article_6356.nxml-Table_1-Unnamed_0
Genes (16): FBXO11, FBXO15, FBXO21, FBXO25, FBXO3, FBXO30, FBXO33, FBXO34, FBXO36, FBXO41, FBXO43, FBXO44, FBXO6, FBXO7, FBXO8, FBXO9

Column: 12967_2025_Article_6356.nxml-Table_2-Unnamed_0
Genes (14): FBXO10, FBXO11, FBXO15, FBXO21, FBXO3, FBXO30, FBXO33, FBXO34, FBXO36, FBXO44, FBXO6, FBXO7, FBXO8, FBXO9
